Source: Rummagene, which extracts columns of genes from supplementary tables. Genes are given as human symbols even where the study used another organism, and not in the table's order.

Genes (19): GBA1, UCHL1, PRKN, VPS35, ADH1C, DNAJC6, SNCA, LRRK2, ATP13A2, EIF4G1, PINK1, FBXO7, SYNJ1, GIGYF2, HTRA2, MC1R, PARK7, MAPT, PLA2G6
Column: fnagi-06-00089.nxml--PARKa
Caption: mutation in a specific gene, more than 90% of the cases are idiopathic (Table **1**)  PD associated and susceptibility genes and corresponding C. elegans homologsType of mutationSNCAParkinUnknownUCHL-1PINK1DJ-1LRRK2ATP13A2GIGYF2HTRA2PLA2G6FBXO7VPS35EIF4G1DNAJC6SYNJ1PD susceptibility genesbProteinTauBeta-glucosidaseMelanocyte-stimulating hormone receptorAlcohol dehydrogenase 1CMajor histocompatibility complex

Genes (14): EIF4G1, GIGYF2, ATP13A2, DNAJC6, SYNJ1, UCHL1, PINK1, FBXO7, HTRA2, SNCA, PARK7, PLA2G6, LRRK2, VPS35
Column: fnagi-06-00089.nxml--PD-associated_genes

Paper: PMC4032941
